Source: Rummagene, which extracts columns of genes from supplementary tables. Genes are given as human symbols even where the study used another organism, and not in the table's order.

Genes (289): CHKA, SEMA4B, CMTR2, GALNT17, YLPM1, DNAI3, PIK3C2G, SPATA4, WDR33, MINDY1, SCAMP1, PABPC1, RFC3, USP22, TMED2, IMMT, GPRC5B, OPRD1, ENPP1, PKD2L1, DGKZ, WASHC5, MTMR11, SLC9C2, KLF14, SDCCAG8, RTN1, PTPRJ, HCFC2, HFM1, PSME2, RNFT2, MGAT5, BATF2, TNIP2, PREX2, RABGGTB, DPYSL4, N4BP2, CETN1, SYNPR, RBM19, MAMSTR, USP51, XRN1, HEPH, ATG4D, GRAMD2B, FNBP1L, CEP164, MON2, GPATCH2, PDE4C, AAAS, PRSS37, CRY2, CWC27, CHRNA7, TSLIG3B, SPOCD1, ATG9B, PCSK9, SLC12A1, BCCIP, MPC1, AP2B1, CACNA1G, IQSEC1, TMEM39A, NHERF4, KAT8, DNAH17, ANAPC15, CYBB, TAF1B, RFC2, ELF3, EDNRB, LRP2, KIAA1328, PHACTR4, NIPAL1, COPB2, DCBLD1, ZFC3H1, EPS8L2, ENG, MIMS1, DNAH8, CCDC40, NPVF, NECTIN1, CDC20B, LGALS12, ANKIB1, TLN1, TCF12, BCAN, SPTLC2, SUPT3H, DIP2A, WAPL, NES, TTC4, KLHL21, CAMK2N2, VPS41, SERPINB10, SULT1C4, CCDC146, TMEM209, SYNE2, ERAP2, LAPTM5, ABHD18, NEB, BHLHE41, MIA3, OSBP2, BROX, RAG2, ITPR1, DNAH10, WIPF2, CORO1C, KCNJ6, HECW1, NCOR2, JHY, SRPRA, NFKB2, FGD2, PGM2L1, ARHGEF26, TTLL11, OBSCN, SLITRK1, COG5, FNDC1, REDIC1, GREB1, CTCF, FBLIM1, GLTP, RWDD3, SVEP1, CLCN6, BMP10, AMTN, CYFIP2, BRWD3, TM9SF3, ZNF75A, PODXL2, MTBP, NCAM1, WDR62, KCNAB1, CEP135, VPS37B, EBNA1BP2, MASP2, ALPK1, MTREX, CDK9, ANKS1B, MCM6, HPS5, MYCBPAP, ADRM1, DDHD1, ZNF593, TBC1D24, ALCAM, CLEC16A, COLGALT1, LRRC10, ZBTB11, SLC38A6, ANKRD13B, NOD1, CARD14, ASB15, KCTD9, RPS27L, TGM7, EIF4A1, FRMD7, SLC35E4, FAM149B1, C6orf163, TRAM1, CHERP, BNIP2, EHD3, ERCC8, ALDH1L1, CD163, DENND4A, KL, ZNF624, ATRX, LPAR4, COL21A1, CERS6, COL6A2, PLG, TOM1, STXBP4, IQCB1, ACTR1A, ANK1, HBS1L, DENND1A, TMEM125, SLC9A2, EREG, KCNQ1, CHD2, ALDH3A2, COL16A1, CHMP6, TEAD2, ABCC10, CSGALNACT2, SPRED1, MTMR3, TTF2, PLCB2, MINDY3, FLNA, EXTL2, NCEH1, MAOB, KALRN, TCF7L1, MAP2K3, NDRG4, TBC1D10A, NUP205, AGBL1, C3, MYH1, SH2D7, VMAC, KIF26A, CTHRC1, KIF4B, DAAM1, OR5D18, MCF2L2, NR1H2, AURKA, ASIP, ZNF346, HTATIP2, CACNA1D, THBS1, PARM1, KCNT1, EIF3E, USP25, FGD4, HEATR5B, SLC75A1, METAP1, POLR2C, IPO9, TMEM176A, RYR2, STK26, MTF2, MCM7, NAPG, RIPOR2, FBXL13, DOCK1, GPAM, PRKAG1, RTTN, CYP8B1, WDR90, BAZ1B, ADORA1, BUB1, IMMP2L, KRT4, SIPA1L1, ARHGAP18
Column: 41525_2023_363_MOESM2_ESM.xlsx-Supplementary_Table_3-Unnamed_20
Caption: We obtained WGS from **1**  Supplementary Tables

Genes (280): BAZ1B, RFC3, HEPH, DNAH17, ANK1, IQCB1, MTBP, LPAR4, DGKZ, MIMS1, DNAI3, GPAM, JHY, MGAT5, CORO1C, SVEP1, TMEM39A, OSBP2, ANAPC15, TMEM125, TTC4, NIPAL1, COG5, ALDH3A2, KIAA1328, CERS6, ENPP1, PKD2L1, PSME2, ZNF346, HECW1, RWDD3, PCSK9, DENND1A, ZNF624, SPOCD1, DDHD1, CMTR2, SIPA1L1, CTCF, FRMD7, SEMA4B, TMEM176A, DPYSL4, TCF7L1, ENG, ZBTB11, SLC38A6, RIPOR2, KIF4B, ATG4D, COL6A2, STXBP4, HPS5, HFM1, STK26, SERPINB10, AAAS, WAPL, PARM1, TBC1D24, MYH1, CLEC16A, RFC2, MTMR3, SLC9A2, AURKA, NDRG4, KCNAB1, EBNA1BP2, NEB, SPATA4, BCAN, SRPRA, FNDC1, FLNA, NCAM1, KL, FNBP1L, FBLIM1, BHLHE41, SLITRK1, FAM149B1, EDNRB, SLC35E4, PIK3C2G, PODXL2, TSLIG3B, RABGGTB, IMMT, CARD14, ARHGAP18, CYP8B1, SLC12A1, TEAD2, USP25, AMTN, REDIC1, OR5D18, OPRD1, GREB1, DCBLD1, CHERP, MAOB, IMMP2L, NCOR2, C6orf163, TM9SF3, DNAH8, MASP2, CTHRC1, SPTLC2, C3, EPS8L2, USP22, ABCC10, KAT8, TMED2, COLGALT1, WASHC5, CD163, LRP2, WDR62, DENND4A, N4BP2, ADORA1, XRN1, CDC20B, ERAP2, ALCAM, VPS37B, BRWD3, CYBB, ALPK1, GNB3, SLC75A1, NHERF4, CRY2, CEP135, EIF4A1, DIP2A, COL16A1, TMEM209, RAG2, NCEH1, KCNT1, GALNT17, BCCIP, TAF1B, NUP205, ZNF75A, PLCB2, CHD2, EREG, MCM6, ASB15, KLHL21, SULT1C4, TOM1, CHRNA7, ANKIB1, HTATIP2, COL21A1, MTREX, SDCCAG8, RTTN, MCF2L2, ARHGEF26, KCNJ6, DAAM1, ZNF593, GRAMD2B, CCDC40, PGM2L1, SYNE2, CSGALNACT2, DNAH10, THBS1, POLR2C, SCAMP1, HCFC2, MAD2L2, CACNA1D, ADRM1, MTMR11, TCF12, MTF2, NOD1, OBSCN, TNIP2, BNIP2, CEP164, NES, EHD3, WDR90, MINDY1, BMP10, NR1H2, MCM7, CAMK2N2, IPO9, EXTL2, PTPRJ, CDK9, BROX, COPB2, EIF3E, YLPM1, WIPF2, CHKA, MYCBPAP, SPRED1, ATG9B, METAP1, KRT4, ERCC8, CCDC146, RTN1, PLG, PRKAG1, PHACTR4, ASIP, CLCN6, USP51, TTF2, WDR33, MINDY3, KALRN, HEATR5B, FBXL13, KLF14, MIA3, BATF2, ELF3, MAMSTR, GPRC5B, ACTR1A, FGD2, MON2, AP2B1, TGM7, BUB1, RBM19, CYFIP2, PABPC1, CHMP6, NPVF, NFKB2, PRSS37, MAP2K3, RPS27L, ATRX, VMAC, CETN1, KCNQ1, SLC9C2, ITPR1, AGBL1, NAPG, ANKRD13B, ABHD18, KIF26A, FGD4, SUPT3H, GPATCH2, ZFC3H1, HBS1L, TBC1D10A, TLN1, GLTP, LAPTM5, RYR2, DOCK1, VPS41, SH2D7, IQSEC1, LGALS12, PREX2, CWC27, TTLL11
Column: 41525_2023_363_MOESM2_ESM.xlsx-Supplementary_Table_3-Unnamed_21
Caption: We obtained WGS from **1**  Supplementary Tables

Genes (30): CEP164, VPS37B, ITPR1, HBS1L, BATF2, MYCBPAP, NCAM1, SLC35E4, JHY, MAD2L2, WDR33, ALDH1L1, CSGALNACT2, GPATCH2, CACNA1G, CDC20B, EXTL2, CORO1C, RPS27L, NDRG4, ANKIB1, EREG, NCOR2, KCNT1, RYR2, CLEC16A, SIX5, ZNF593, ANKS1B, ANAPC15
Column: 41525_2023_363_MOESM2_ESM.xlsx-Supplementary_Table_3-Unnamed_24
Caption: We obtained WGS from **1**  Supplementary Tables

Genes (48): CATSPERG, BRI3BP, PLAGL1, SLC29A1, RPS27A, TTC3, PLCB2, FNDC1, AMTN, LTBP4, ASGR1, NCAM1, DNAH10, PHKB, TXLNG, FAR2, LEO1, CCDC63, TSC2, SLC39A6, SEMA4B, ATP6V0D2, BLTP1, CPNE6, RNF145, PODNL1, ADGRV1, GMPPA, STXBP3, FAN1, CACNA1D, GNB3, SLC9A2, NUP58, MAST3, NR1H2, TTC39B, EIF2AK4, PREX2, ENG, CCN2, RNF123, MAD2L2, DMC1, SOS2, PSPH, ARV1, CRPPA
Column: 41525_2023_363_MOESM2_ESM.xlsx-Supplementary_Table_3-Unnamed_27
Caption: We obtained WGS from **1**  Supplementary Tables

Genes (866): SSRP1, ANPEP, CACNA2D3, ENOX1, COL14A1, UBC, COL6A6, NKX2-6, HSPD1, MDFIC, SERGEF, TFAP2D, PTP4A3, WDR11, MYO7A, MEGF8, MPP4, CACNB3, PTHLH, NEDD4L, IKZF5, NCOA1, DPF1, LFNG, ECSIT, RAB11B, KIF13A, FOXJ2, RXFP2, MLST8, ITPR3, SEZ6L, KAT6A, PSMD7, ZEB1, HID1, CENPE, SI, CRPPA, MYH4, RYR3, EIPR1, FAT4, MYL6, TTC28, WNT1, TBXT, NSD1, GLI3, FH, COMP, PLA1A, EHD4, FBXO11, PIGN, IRF8, KIF14, PRPF8, LONRF3, DOP1A, KIF5C, LMTK3, SLC6A11, RAB14, KCNS2, SLC22A14, ACTL8, APC, PRSS27, MYH6, KCNJ14, AMMECR1L, GABRA1, DHX9, SHMT2, ARF4, LAMA3, SPRED2, EN1, RNF167, RORB, TINF2, ANK2, SIPA1L2, CNTN3, HEPH, TPCN1, NIPBL, TRPV4, COL8A2, FGD6, SLC12A4, ATM, PCSK5, PDE3A, FOXO4, RAX, SRRD, ZNF490, CDC50A, CLCN1, ZMYND11, MACO1, ARIH1, FZD7, CDC42BPG, LDLR, RFX4, KDM4A, TBCB, UBA1, HEPHL1, CNNM3, SCN8A, CLTC, SLCO2A1, OIT3, NTN1, COL24A1, SOX11, YOD1, SCUBE2, SYMPK, ZNF28, ACTL6A, HELZ, TLN2, ERCC6L2, PHF21A, ACTR1B, BIRC6, SMO, APC2, DCAF12L1, KCTD12, RYR2, MYO5B, PKHD1L1, ZYX, KCNQ2, GPAM, TACR1, AQP11, SEC14L1, PLXNA1, TP63, MTMR6, POLR3B, RYR1, HCN4, ADA, HLTF, EEF2, BATF, MPP1, TRIO, CTNND2, BAZ1A, KANK4, RIT1, ATP1A1, MTOR, PRKG2, KCNS1, TPM1, PRDM2, ABCB10, ENPP3, CLDN15, LRP1B, LPIN2, ESRRB, PTPRJ, ASPA, GLUD1, POR, PRKG1, PSMC2, SCN3A, EGF, PEX10, GNAI2, KRT1, ABCA2, EP400, EXT1, SLC25A37, MTMR4, ATP2B2, SLITRK5, SLC45A3, ACTG2, WDR4, KRT7, TNS4, ECE1, INSR, LDHC, BRPF3, APOBEC4, TCF7, GAK, CAD, DCLK2, ANKRD6, DRP2, CCN2, NALCN, GIT2, WNK2, KCND1, TIAL1, ADGRA2, AOX1, EPB41L3, MLLT10, OXCT1, NR5A1, NRP2, ABCD1, ATXN2, LGI2, TMEM209, PLA2G6, SLC12A1, ABAT, PRKAR1A, LIPJ, EYA3, JAG2, SLC5A1, RAB11FIP5, RARA, SMAD5, FBLN5, RP1, ANKAR, ZFP37, ANGEL1, DRGX, PTPN3, TNMD, MYCN, NTRK2, XPOT, SPTBN2, RFX2, LYL1, TIAM1, NT5C3A, METTL6, GNPTAB, ARPC2, TASP1, MANBA, NSD2, STAT1, PLEKHH3, DLX2, ABCA7, AQR, SCN1B, NOL10, MYH2, EDIL3, PTPRR, CBR4, B3GALNT1, CDC16, TCF7L1, TP73, ZNF346, IHH, PTCH1, HPN, TRIM23, RNF8, BLTP1, KAT6B, FKTN, STIM2, ZNF852, ITGB4, HNRNPD, SMTN, JAK3, SCN7A, WDFY3, KCNH2, FRA10AC1, INPP5J, BAG5, ITGB8, ITPR1, AKTIP, DNM1L, KIF17, MYO1C, GJB1, SSBP2, MSH2, PYGM, SLC29A1, GOLPH3, AK2, UPF1, KMT2A, BRAF, EVL, TRAF3, ATP2C1, SLC4A9, TRRAP, EPB41L1, MFHAS1, COL22A1, DCBLD2, ANO2, GGCX, MAP3K11, LBR, ATP2B3, MOGS, STRN, TONSL, KIF16B, ANK3, RALGAPA2, DPYSL4, HCN1, SETX, LTBP3, AHCY, DNAH7, GJC2, GNE, EDEM2, FLNC, CDK18, WNT3, RALGAPB, KLF1, FOXO1, MVK, RNF14, ZNRF2, ATP1A2, GABRG3, GMPPA, IRF4, CCT4, PRMT7, APEX2, RAPGEF2, MYO18A, IGF1R, NFATC2, HOXB4, ETFA, INPP5F, RNF19A, KDM2A, MYO1B, UNC80, NUP214, MYH7, CACNA1A, ST14, TUT7, NFRKB, PRSS8, CTBP1, HES7, GRM2, BEST3, GABRA4, FERMT2, SCARA3, EPHA2, INPP5D, TFAP4, KIF26B, RAPGEF5, ACP2, CHD4, PNKP, CCT8, LRP1, POLA1, LRRK2, UNC13D, NRK, TDRD3, HDAC4, EZH2, EGFLAM, VPS33B, MOB1A, CAVIN3, EXOSC2, MIXL1, SOS1, ELMO2, ALX3, ABCA12, KCNA4, HHIP, RASL11A, ACACA, JAK1, CA7, NF2, ANKRD9, ARHGEF1, ARHGEF28, HOMER1, LRP5, LRRK1, SYF2, MTMR3, DHRS3, TGM1, GIT1, CR2, SLC61A1, PCSK1, SIPA1, SFTPD, IRF3, TYK2, HTR2A, TYW3, SLC5A7, TLX2, LHX1, NPR2, GPHN, MGAT1, IRF7, EIF2B4, NTRK1, SIPA1L3, ABCB9, ATP13A3, ATP8B2, USO1, DNAH2, PRKCSH, MTMR1, EHD3, GATA5, SMC2, ITPR2, EPB41L2, PLCD1, LIMS2, TMPPE, RANBP9, MYH11, CACNA1E, B3GNT3, NR0B2, KIF1B, KIF26A, DYSF, WNT5A, KDM4E, DAGLA, AASS, IQGAP1, PPCS, KMT2E, EPPK1, ZGRF1, NAPG, SNED1, IBTK, CLNK, VCP, THAP6, ZKSCAN4, CEMIP2, ASH1L, DUSP11, CLUH, MEGF11, ILKAP, ANTXR2, DOLK, PDE6C, GNA11, COL11A1, SLITRK1, RASL10A, B3GNT7, TRAF7, TRIM3, LRP6, PPAT, TRAF6, FOXA1, PXDN, CCT7, POU4F2, CACNA1D, NOTCH3, HSPG2, PTPRF, ITGA8, MSI1, PTPRK, ACACB, ACVR1B, DLGAP1, PIK3R1, SORL1, ATAD2B, CPS1, VPS37A, COPS6, CHD7, LPIN1, FAM13B, ATP4A, MTHFD1L, NKX2-5, OXSR1, MEF2C, FOXF1, GPC1, SECISBP2L, CPT1A, SETD5, TLCD3A, FANCG, SMARCB1, PAK3, FDXACB1, TAOK1, OGT, TCF15, LMNB1, BMPR2, HMBOX1, STMN3, PYCR2, HAL, CACNA1G, ADAMTS12, TRIM58, MTTP, NPL, UBIAD1, NCAM1, KIF1C, RAG2, GNAL, P2RY10, EP300, NOTCH1, KCNG3, PFKL, CACNA1F, CACNA1H, GRIN1, PIK3CG, MYB, DNMT3A, MDH2, WASL, RBM20, PFKFB4, STAB1, COL13A1, CDYL2, RABL3, PANK4, DTL, HGSNAT, PRMT2IP, LRP4, HBP1, PCNX4, PEX5L, MEIS2, ABCC8, ANAPC2, ADAMTS20, GALNT5, SYK, SEC62, OTOG, FCHO2, TXK, CACNA1C, REEP3, VAX1, RPS14, EVX2, KCNG1, GPR68, SCN2A, MAPK11, PYGB, KDM1A, CRLS1, CPSF7, UEVLD, CATSPER1, C1RL, SULT4A1, PRKCI, STAU1, ZHX2, EPHA5, SEMA3E, EFEMP2, RPS15, SLC50A1, OBSCN, MED23, ADAR, KATNAL1, ALOX5, STARD13, PRDM5, TBX2, CEP57L1, KCNJ16, MYH7B, LRRC4, TTN, HOXA10, ABCA9, CFTR, PUF60, PKDREJ, SLC22A8, GALNS, TSC2, KIF4A, MYO15A, HPD, KCNH4, BTBD17, RAPSN, ATP10D, PRR7, SPEG, ADCY1, SRCAP, FAT3, ZNF641, DUSP12, SLC4A2, CUL1, NPAS1, SMARCA1, SYNE1, MBD3, ECEL1, TCEA2, HELZ2, ACTR10, SERPINE3, RIPK1, GJA9, TM9SF3, ALOX12B, PCTP, SNAP23, ABCE1, POLM, WDR35, CHD9, PAX4, MYH13, KCNG2, RBL2, DGKQ, CARS1, NIPAL3, ABCB1, GCLC, KCNAB2, XKR6, MUC5B, PLS3, SH3BP5, KCNC1, ADO, RAP1GAP, ADAM7, FOXJ3, HR, ANG, GRIK2, FLNB, RPSA, PAMR1, KDM4B, ASL, STT3B, DIAPH2, GLYR1, RAB27B, HK2, LEPR, SENP8, YME1L1, INTS1, WWP1, SCN9A, CAND1, PANK3, TIMP3, HELLS, ITGA1, FUS, SCN5A, B4GALNT3, DNAH17, DCDC1, WDR33, HERC5, HNF1B, ZFHX4, FHOD1, SETDB1, ZDHHC20, DST, RNF214, BHLHE41, COL6A2, MCCC1, PSMC4, PORCN, DUOX1, GARNL3, GLS, COL4A3, KIFC3, RASGRP4, GNS, REPIN1, RAD54L2, HCN2, SCN11A, EEFSEC, FGB, CHD6, SPART, DISP1, DEF8, MYH9, STARD10, NKX6-2, CDH19, SCN4A, SLC19A2, OAT, ALDH3A2, GLIS2, ANO4, DNAH10, LGR5, UNC13C, RMND1, SMAD4, TRIM13, DERA, CACNG3, DTNA, GRIA1, BHMT2, PTPRT, KIF21B, ROBO3, CYBA, UBTF, SMC1A, PCDHGA5, FOXC2, NR1D2, DARS1, SLA, ABCC11, HEATR5A, KCNIP3, SETDB2, ACSL5, TATDN3, SLC7A3, SYTL1, NOM1, KCND2, MACF1, LTBP4, PIP4K2A, UBQLN2, DNAH1, MATK, TNFRSF6B, CACNA1I, ATP2B4, FBLN2, ATP2B1, JKAMP, COL9A3, WDR48, NKX2-2, ARX, ACTC1, PAPPA, EIF4A1, SCRIB, ADAM33, CLCA1, CDKN1C, COL6A3, DDX25, ALAS1, SACS, SDF2, SLC12A2, GANC, TSPAN18, SOX5, CDH7, SELENBP1, NXN, INPP5K, PLEKHH1, KMT2C, HEXA, ATP6V1B2, PPP2CB, TRPS1, HTR1B, UXS1, RBMX, ADGRL3, PTPN11, ARHGEF7, KDR, FOXK1, CDK5R1, SBNO2, PRSS48, VAV3, MYBPC3, RAP1GAP2, HSD3B2, COL7A1, NAV1, DIAPH1, CEP152, DMRTB1, DNAJC3, FGFR2, HFM1, KMT2D, LRP3, ATP8A1, HTR3B, MYO9B
Column: 41525_2023_363_MOESM2_ESM.xlsx-Supplementary_Table_3-Unnamed_28
Caption: We obtained WGS from **1**  Supplementary Tables

Genes (146): GTPBP4, ITPR1, TNIP2, SLC13A4, DENND6B, GMPPA, DLGAP2, CIMAP2, ACSL5, TAF4, LRRIQ1, BRSK1, RB1CC1, RAPGEF5, ODF2, OPN4, FBH1, BBS9, SIRT4, SLIT3, KATNIP, GPBP1, FAM193B, COL21A1, CACNA1H, FRY, SYNGR1, ERMARD, P2RX4, TMEM176A, PODNL1, PREX2, DOCK8, CAMTA2, NTRK2, SHISA5, PRKACB, TAF5, FAM13B, HNRNPUL1, R3HDM2, PLAGL1, MTA3, SNX15, ASB16, TNIP1, SEMA7A, ANGPT1, RGS4, GADD45B, EIF2AK4, COL24A1, CHERP, PPIG, PXDN, VAV1, SCGN, HPD, FAR2, PHF21A, CAPZA2, UBN1, CPNE6, ADGRV1, HK2, IPO9, ARHGEF2, RFX2, FBF1, LARP1, DNAH17, DNAJC2, STC1, RPS27, SLC6A1, IMPDH2, PCDH18, CDC37, CCNY, MAP2K3, BAIAP2, ATP6V0D2, MED4, PROX2, PRLR, MCTP1, SLC9A1, CATSPERG, CADPS, AMPD2, POLM, DNAH10, MAD2L2, TRPV4, IBTK, UBE2H, DCAF15, XRN1, GRAMD2B, GNB3, OGA, YOD1, RABL3, PHKB, RALGPS2, ABI3BP, RIPOR3, IFT172, DIS3L2, IRF4, TFCP2, MYH7, CDC123, POLI, NRP1, SEMA4B, AP3B1, PPP1R14B, DMC1, CHIC2, WDR33, TMEM54, MXD3, ATRX, AFM, FRA10AC1, EXOC6B, MYO5A, TIAL1, HDAC5, EIF4ENIF1, IFT52, GPATCH2, NOTCH1, LEO1, MYCBP2, TNNC1, PLXNA1, RNF123, SCN2A, RMND1, PHF2, ATP9A, EIF4A3, DICER1, PI15
Column: 41525_2023_363_MOESM2_ESM.xlsx-Supplementary_Table_3-Unnamed_31
Caption: We obtained WGS from **1**  Supplementary Tables

Genes (179): SMO, NTN1, NTNG2, CXCL12, LIMK1, KRAS, PPP3CB, EFNB2, SRGAP2, UNC5C, SEMA5A, GNAI1, EPHA1, ROCK2, CDK5, RHOD, EPHA8, PAK5, EPHA3, SEMA3C, PPP3R1, PLXNB3, EFNA4, SLIT1, PIK3R3, RAC2, SHH, NCK1, EPHB4, PLXNB2, CAMK2G, UNC5A, GNAI2, TRPC1, MYL12A, FYN, SEMA5B, SRGAP3, WNT5A, ILK, NCK2, MYL12B, EFNA3, GSK3B, SEMA3A, EPHA5, PIK3C2B, UNC5B, TRPC5, NFATC4, PAK2, HRAS, RASA1, RGMA, RND1, ABL1, RRAS, EFNA2, CAMK2D, ENAH, ROCK1, UNC5D, PLXNA2, LRRC4, NTN4, MYL9, NEO1, RYK, PLCG1, ROBO3, ABLIM1, SEMA3G, ROBO2, LIMK2, CDC42, PARD3, SEMA6C, NFATC3, SLIT3, EPHA4, PTPN11, CXCR4, PTK2, MET, RAC3, EFNA1, NGEF, PLXNA3, PAK4, PTCH1, TRPC6, EPHB2, ITGB1, SSH1, EPHB1, PPP3R2, CAMK2B, SEMA3D, RAF1, BOC, ARHGEF12, PAK1, RHOA, ROBO1, PIK3CB, PLCG2, EPHA7, DPYSL5, TRPC4, SEMA6A, ARHGAP4, MYL5, BMPR2, SEMA4D, PPP3CA, FZD3, NRAS, DPYSL2, SEMA7A, L1CAM, MAPK1, SRGAP1, LRRC4C, SRGAP2C, BMPR1B, SRGAP2B, NRP1, PLXNA1, NTN3, FES, PARD6A, WNT5B, PRKCZ, SEMA3E, PAK3, BMP7, SSH3, WNT4, PIK3R2, CFL2, SEMA3F, RGS3, SEMA6D, EPHA2, EPHB3, PARD6G, CFL1, PARD6B, PDK1, EFNB1, SSH2, SRC, EPHA6, SEMA6B, GDF7, EFNA5, EPHB6, GNAI3, PLXNC1, SEMA3B, PIK3C2A, EFNB3, PLXNB1, CAMK2A, SLIT2, PLXNA4, PIK3C2G, ABLIM2, NFATC2, MAPK3, UNC5CL, PIK3R1, RAC1, PAK6, NTNG1, TRPC3, DCC, PRKCA, ABLIM3
Column: 41525_2023_363_MOESM2_ESM.xlsx-Supplementary_Table_6-Supplementary_Table_6_Gene_names_for_each_of_19_gene_sets_used_in_this_study
Caption: We obtained WGS from **1**  Supplementary Tables

Genes (178): CFL1, NFATC2, MET, SEMA3D, SEMA5A, TRPC1, GNAI3, BOC, PIK3R1, ITGB1, TRPC6, KRAS, NTN1, SEMA7A, EPHA6, SEMA3A, SRGAP3, PIK3CB, PAK4, PAK2, PLXNC1, GNAI2, PIK3C2A, SEMA5B, CDK5, WNT5A, GNAI1, EPHB4, CXCL12, PPP3R1, RASA1, UNC5A, EFNA3, SLIT3, TRPC3, EFNB3, SEMA6C, PRKCZ, RGS3, EPHA5, SEMA6A, SEMA3B, EFNA1, UNC5CL, ARHGEF12, EFNB2, ABL1, RAC3, SRGAP2, NTN3, RHOD, SRGAP2C, PARD6B, NTN4, GDF7, UNC5C, PAK5, FES, EFNA4, ABLIM2, SHH, SEMA3G, ILK, DPYSL2, PARD3, FZD3, MYL9, PLXNA3, GSK3B, DPYSL5, EPHB6, LIMK2, PDK1, PIK3C2G, WNT4, PLCG1, PPP3CA, EPHB3, EPHA8, PPP3CB, ROBO1, CFL2, BMPR2, NFATC4, PLXNB1, ROBO2, SLIT1, EFNA2, EPHB2, PLXNB3, SEMA3F, MAPK3, EFNA5, EPHA1, EPHB1, ENAH, CXCR4, CAMK2B, SEMA4D, SEMA6B, CDC42, PIK3R2, PTPN11, SRGAP2B, PAK1, PLCG2, ABLIM3, SRGAP1, UNC5B, PAK3, SSH3, SSH1, CAMK2G, SMO, FYN, LIMK1, TRPC4, TRPC5, RND1, PRKCA, EPHA3, ABLIM1, NEO1, BMPR1B, SEMA6D, PIK3C2B, PARD6A, MYL5, MYL12A, RAF1, PTK2, PLXNA1, ROCK2, DCC, NRAS, EFNB1, MYL12B, WNT5B, PTCH1, NCK1, CAMK2A, RRAS, PLXNB2, RAC2, PPP3R2, PLXNA4, SRC, NRP1, UNC5D, RYK, LRRC4C, EPHA7, NTNG2, NCK2, SLIT2, L1CAM, MAPK1, SEMA3C, PARD6G, ARHGAP4, NFATC3, BMP7, SSH2, PLXNA2, NTNG1, SEMA3E, RAC1, RHOA, CAMK2D, EPHA2, EPHA4, LRRC4, ROCK1, PIK3R3, ROBO3, RGMA, NGEF, HRAS
Column: 41525_2023_363_MOESM2_ESM.xlsx-Supplementary_Table_6-Unnamed_1
Caption: We obtained WGS from **1**  Supplementary Tables

Genes (397): ENO2, FBXL16, CD81, AGT, ACTG1, MTCH1, PSMC5, ITM2B, GLUL, RPL10, ARL6IP4, CADM3, PLEKHM2, TUBB4A, GABBR1, RPL9, RTN4, EEF1A2, RPS12, TSPYL2, TUBB, CPE, ENC1, ATP1A3, RPL24, FEZ1, KIF1A, THY1, GAP43, MLC1, SPARCL1, SCN1B, NDUFB8, SLC17A7, COX7C, MZT2B, RPL19, ITM2C, EDF1, ATF4, BRK1, CABP1, FAIM2, MT2A, FKBP8, PPP2R1A, APLP2, CTSD, RAB6B, PRRT2, NDRG4, DLG4, NPTXR, GABARAPL1, JUND, ATP6V1G2, SPTAN1, SOD1, RHOB, ACADVL, RPL38, PRKAR1B, LDHB, KLC1, DPYSL2, CHN1, CLIP3, STXBP1, BSCL2, HCFC1R1, RPS11, NRN1, COXFA4, GOT1, TPPP, SLC25A23, DKK3, RPL41, ALDH2, YWHAB, GPM6A, RPS13, S100B, FBXO2, DCTN1, NGEF, ALDOC, APOE, ATP6V0C, GSTP1, NDUFA1, RPLP1, SYT11, NGRN, TMSB4X, TMBIM6, AGAP2, RPS14, MBP, UBL5, PDZD4, RPL26, SNN, RPL17, ATN1, SYN1, REEP2, PRDX1, SH3GLB2, TAGLN3, PARK7, RAB7A, RPS10, EIF4A2, BEX1, CAPNS1, SCG5, EEF1B2, PLD3, TUBA1B, YWHAH, TPT1, ARHGDIG, SPRYD3, RPL11, RPL18, RPS27, CAMK2A, RPL13A, PFDN5, CALM2, UBC, CALM3, MAPRE3, NDUFV1, RPLP2, RPL4, PCSK1N, ATP6V0E2, CHMP4B, COX6B1, DYNLL1, RAB3A, ATP1A1, EIF1, RPS28, UBE2M, RPLP0, RPL21, KIF5A, MLF2, ACO2, EIF4H, SLC22A17, RPL8, BAALC, GNAS, SNX3, PPDPF, BSG, CCK, KIFC2, BEX2, CAMKV, STMN3, RPS7, NPDC1, AHCYL1, PKM, EID1, RPSA, SIRPA, RAB11B, MAPK8IP1, TSPAN7, SYP, NDRG2, GNG3, RPL34, PAQR6, APBB1, ARL6IP1, ENHO, KIF5C, PEBP1, BTF3, ARF1, GPX4, NDUFA13, STX1A, FAM107A, PTN, SYT1, RPS18, STMN1, VAMP2, TLE5, NDUFS5, MT3, PRDX2, UBXN6, RPS26, GHITM, CKB, FXYD7, SCD, LY6H, PTMA, RABAC1, DNM1, CPLX2, HSPA8, CLU, TUBB4B, MAP1A, BEX4, RTN1, RPL7, SNCG, RTN3, ENO1, NCS1, RPS4X, ARF5, RPL36, SYNGR1, RPS15, MRPL41, MDH1, RPL15, HPCA, RPL3, RPL5, FLOT1, SLC25A3, CEND1, GRIN1, HIGD1A, PACSIN1, WSB2, YWHAG, CHGA, SNRNP70, COX4I1, GRINA, IFITM3, IDS, PTGDS, OAZ1, BTBD2, GABARAP, AP2M1, HNRNPA2B1, TMSB10, SLC25A5, CSRP1, HLA-B, ATP6V1F, NEFM, PPP1R1B, DMTN, NRGN, FAU, NSMF, STMN2, GNB1, SNCB, RUNDC3A, APLP1, ALDOA, EEF1A1, PLEKHB1, CLSTN1, SLC1A3, SRP14, TUBB2A, RPL29, COX6A1, RPL14, RHBDD2, TUBA1A, NAPA, TCEAL2, GJA1, PRDX5, RPL37A, PALM, UBB, PSAP, TSC22D1, EIF4G2, GFAP, RPS3A, FTL, RPS8, PEA15, ATP1B2, ARF3, HSP90AB1, PLP1, RPS2, CFL1, TUBG2, RPS21, SERINC1, ST6GALNAC6, NEFL, MAPK8IP3, SLC25A6, GPM6B, CPLX1, WBP2, RNF208, HTRA1, PHYHIP, TUBB2B, STX1B, GPI, RPL7A, BASP1, RPL13, RPS27A, SCAMP5, PFN2, GLUD1, ATP1A2, CALY, SNAP25, TMA7, CA11, DGKZ, CST3, HINT1, ATP6V1B2, HSP90AA1, MARCKSL1, PPIA, CRYAB, ATP6V1E1, LGALS1, EEF2, GDI1, APP, NCDN, BRSK1, COX5B, RPL6, IGSF8, PTMS, ARL2, RPS6, UCHL1, DDN, APOD, PSMB4, VSNL1, ACTB, FTH1, RAC1, PRNP, RHOA, TMEM59L, UQCRH, GAPDH, NDUFB7, COX8A, CAMK2N1, CHCHD2, RPS25, RIMS3, RPS16, USP11, JPH4, RAPGEF4, RPL36AL, SULT4A1, RPL10A, H2AZ1, KLHDC3, RPL35, RPL27, ATP1B1, EEF1G, PSD, RNF187, CALM1, OLFM1, MRFAP1, RPL32, CCDC85B, CNBP, CCNI, SLC1A2, TOMM7, YWHAE, CTXN1, TPI1
Column: 41525_2023_363_MOESM2_ESM.xlsx-Supplementary_Table_6-Unnamed_2
Caption: We obtained WGS from **1**  Supplementary Tables

Genes (400): TCEAL2, SCN1B, PTMA, PFDN5, KIF1A, TUBA1A, PRDX2, SLC17A7, UBC, PAQR6, APLP2, RPL10, GAP43, RPS18, TUBB2B, NRN1, JPH4, ATP1A2, TPI1, MZT2B, GOT1, ARF5, RPS6, SEPTIN5, GABBR1, SYNGR1, YWHAB, RPL34, RPL11, PSD, YWHAG, EEF2, ARL6IP4, NCDN, GNB1, RPS7, NDUFV1, SPTAN1, GLUD1, COX6B1, SPRYD3, AGT, PSMB4, RPLP0, TUBB4A, NGRN, IGSF8, GPX4, HTRA1, RPL10A, FBXL16, RPS16, BAALC, SNCG, KLHDC3, WBP2, GNG3, BTBD2, MRPL41, EEF1A1, RPS11, PLD3, MT2A, CABP1, SLC1A2, EIF1, SNAP25, FEZ1, EIF4H, CHN1, PPDPF, COX4I1, RPS2, TUBB2A, PCSK1N, TUBB, ATN1, MARCKSL1, PRRT2, CCNI, RPL37A, HINT1, NGEF, RAPGEF4, CADM3, NDUFB7, MBP, APP, SLC25A23, HLA-B, HSP90AA1, RNF208, FTH1, EIF4G2, RHOB, GPM6A, BTF3, REEP2, ITM2C, ENHO, SERINC1, DDN, ST6GALNAC6, BSG, RTN4, PRNP, RPL17, SOD1, ALDOC, EID1, RPS12, UBXN6, PTGDS, ENC1, TMA7, PPP1R1B, UBL5, KIF5C, MAPK8IP1, GLUL, CHGA, SNRNP70, PTN, MLF2, PARK7, GDI1, RPL24, STMN1, ACTB, PACSIN1, SPARCL1, RPS10, RABAC1, SEPTIN4, KIFC2, RPL14, PHYHIP, COX8A, GNAS, SYT11, LGALS1, IFITM3, DPYSL2, WSB2, RPS4X, GPM6B, SEPTIN3, CNBP, GABARAPL1, COX5B, SNN, CTXN1, TUBB4B, LDHB, NDUFA13, SLC22A17, ATP1A1, AP2M1, YWHAH, GPI, RAB7A, TMSB4X, UQCRH, NDUFA1, RPL26, ATF4, APOE, FXYD7, MRFAP1, ATP6V0C, EDF1, ARHGDIG, TSC22D1, SNCB, CCK, RPL7A, BRK1, SLC25A5, BSCL2, GSTP1, FTL, NEFL, RPLP2, RAB11B, ATP6V1E1, PALM, TMBIM6, ARF1, RPL3, PPIA, TUBA1B, COXFA4, CALY, AGAP2, ENO1, HSPA8, NDUFB8, RPL9, STMN3, CST3, FLOT1, RPS13, CAPNS1, AHCYL1, CEND1, HPCA, JUND, HIGD1A, CA11, OLFM1, ATP6V1F, ARF3, CALM2, UBB, NCS1, CLSTN1, RPS3A, PPP2R1A, MT3, APOD, APLP1, CHCHD2, SLC1A3, UBE2M, ITM2B, PKM, RPL27, UCHL1, GJA1, S100B, KIF5A, RPS28, PLEKHM2, NRGN, YWHAE, MLC1, PEBP1, STXBP1, CRYAB, ATP6V1B2, HNRNPA2B1, SYN1, ENO2, TPT1, STX1B, PEA15, RPL4, TOMM7, RPS15, NPTXR, PRDX1, KLC1, ACADVL, DYNLL1, CPLX1, ALDH2, CSRP1, HCFC1R1, ARL6IP1, CFL1, FAU, PSAP, PSMC5, RPL13, RPL36AL, RPL15, EIF4A2, CPE, CAMK2N1, RPL36, RPL6, BEX4, EEF1A2, MAPRE3, SLC25A3, ALDOA, RHBDD2, CAMK2A, FBXO2, GRINA, RPL38, GFAP, RPS25, CKB, NPDC1, DKK3, RPL7, CALM1, RPLP1, FKBP8, RPL35, DMTN, RTN3, STX1A, TMEM59L, TSPYL2, CPLX2, CALM3, STMN2, NDRG2, SNX3, FAM107A, RAC1, RPL41, COX7C, GAPDH, THY1, MDH1, ARL2, SCAMP5, PDZD4, SYT1, USP11, TUBG2, GHITM, SRP14, PRDX5, TPPP, ACO2, RNF187, RPL13A, ATP1B2, CLIP3, HSP90AB1, RPSA, RAB6B, DCTN1, RTN1, MAPK8IP3, SIRPA, OAZ1, RPS14, BEX1, BASP1, BEX2, RAB3A, RPL19, RPL32, MTCH1, SYP, PTMS, NSMF, BRSK1, DNM1, RPS27, GRIN1, NAPA, PLEKHB1, RPL29, ATP6V1G2, IDS, TAGLN3, TMSB10, TLE5, RPS26, RPS21, RPS8, VSNL1, CHMP4B, FAIM2, NDRG4, RPL8, RPL5, ATP1B1, APBB1, GABARAP, H2AZ1, RUNDC3A, NDUFS5, TSPAN7, SCD, ACTG1, RHOA, PRKAR1B, CD81, CAMKV, MAP1A, EEF1B2, SULT4A1, RPS27A, EEF1G, NEFM, SCG5, CTSD, CLU, CCDC85B, VAMP2, RIMS3, COX6A1, DLG4, ATP6V0E2, ATP1A3, RPL21, SH3GLB2, SLC25A6, RPL18, PLP1, PFN2, DGKZ, LY6H
Column: 41525_2023_363_MOESM2_ESM.xlsx-Supplementary_Table_6-Unnamed_3
Caption: We obtained WGS from **1**  Supplementary Tables

Genes (400): AOX1, SRRM2, FABP1, OAF, ITIH1, SERPINA3, RPS27, FXYD1, TMT1A, RPS13, TAT, RPS12, MT1G, ACAA2, EEF1A1, SLC38A4, CFI, BAAT, CYB5A, OAZ1, PSMB4, TF, F2, ACADVL, FBP1, CRP, CXCL2, RBP4, RPS8, ST6GAL1, NDUFB7, ALDH1A1, EPHX1, RPL6, ACADS, PPIB, ASGR1, MPC1, AHSG, RPL9, TTC38, PCK1, C4BPA, RPSA, GPX2, G0S2, APOA2, TMEM176A, A1BG, PTMS, ERRFI1, CYP2C8, RPLP1, RPL13A, ENO1, ATF5, TMED9, ITIH3, SLC22A1, CD81, SAA4, APCS, FTH1, CP, SERPINA6, EEF2, SLC25A3, CES1, APMAP, DUSP1, SULT2A1, SAA2, GSTA1, GAMT, RPS27A, TMSB10, ADH4, RPL5, PRDX5, PRDX6, SURF4, IGFBP2, ALDOB, HSPD1, SHMT1, ALB, HSP90AB1, APOA1, PHB2, SERPINC1, RPS15, ECHS1, KDELR2, RARRES2, C3, EIF1, ACAA1, RBP5, CALR, MT1X, COX5B, APOH, PAH, F9, RPL19, MGST1, SLC22A7, HAAO, CLU, RPL3, RPS28, CYP27A1, HSPA5, CYP2E1, ORM2, MT1H, RPL35, RPS26, SDC1, FGG, SLC38A3, RPL38, RPS9, KRT8, HINT1, SCD, APOE, RPS7, LY6E, GHITM, RPL4, CPS1, PCBP1, RPL18, KNG1, INSIG1, NUPR1, SELENBP1, GAPDH, CFB, SERPINA11, PTMA, REEP6, TDO2, CYP3A5, ZFP36, IFITM2, APOB, HLA-A, RPS2, APOC4, RPS25, UGT2B4, A2M, AZGP1, RPS6, CALM2, CNBP, CYP4A11, RPS19, APOA5, XBP1, C1R, JUNB, PGRMC1, GLUD1, GRINA, VTN, TMSB4X, PEBP1, P4HB, RPL17, ITIH4, ITIH2, TMBIM6, SDS, AGPAT2, AMBP, SERPINA10, RPL8, DHCR24, TMEM176B, ADH1A, TST, HBB, AKR1C4, RHOB, CTSB, SERPINF1, COL18A1, NHERF1, ANPEP, CD14, SLC27A5, MT2A, TPI1, CHCHD2, SLC25A47, HAMP, MT1E, HLA-C, ACTB, F12, CYP4F3, ARG1, VEGFA, IFITM3, NUCB1, CFHR2, NDUFS5, PXMP2, PCBD1, SEPHS2, EEF1B2, SLC13A5, APOC3, C9, UQCRQ, ADH1C, FGA, ASS1, IDH2, RPL21, GPX3, BST2, GPX4, RPL36AL, EEF1G, RPL10A, SAT2, C4BPB, KRT18, COX6A1, HSPE1, PFDN5, HPX, SAT1, CTSZ, CYP3A4, MST1, RPL14, CYP2D6, PROC, C8B, GPX1, PDIA4, SAA1, ALDH2, ACTG1, PON1, RPS20, IGFBP1, CFHR1, PRDX2, HSD11B1, C1S, HSP90B1, CST3, PRDX1, ASGR2, C8A, GSTO1, RPS4X, ECH1, ADH1B, HSPA8, FGB, FN1, G6PC1, B2M, HRG, DBI, UBL5, C2, SERPINA1, ORM1, MPST, BTF3, GJB1, RPS5, GOT2, RPL41, AGT, FAU, GC, HSD17B10, TFR2, C6, HLA-B, MAT1A, SLC25A5, APOC1, RPL29, ARL6IP4, MLXIPL, HP, RPS14, RPS29, RPL34, RDH16, LAPTM4A, RPL26, RPL12, NDUFA1, GOT1, RPL36, CEBPB, BHMT, ACSM2B, AFM, IGFBP4, RPL27, HLA-E, LRG1, UGP2, HNRNPA2B1, NNMT, CPB2, SERPING1, RPS10, HSP90AA1, CFH, RPL13, PXDC1, ID2, CYP2C9, RPS18, ATF4, EDF1, HSPB1, PTP4A1, C8G, RPL24, LDHA, HSD17B6, TPT1, HGFAC, RPLP0, RPS16, SOD1, ACSL1, FGL1, RPL11, PDIA3, CYP8B1, STOM, HAO1, TTR, FMO3, ITM2B, HPN, CTSD, CYP2A6, RPL7, STARD10, ASL, HPR, BHMT2, HGD, GATM, DCXR, RPS11, APOF, FTCD, EFNA1, EIF5A, PLG, SERPINF2, POR, RPL10, FURIN, COX8A, CAT, PSAP, SNRNP70, AUP1, FTL, ANG, HPD, SLC39A14, IGFBP3, PLA2G2A, UBB, RPL7A, PFN1, RPS3A, SERPIND1, TGM2, RPLP2, LBP, SDC4, HMGCS2, ECHDC2, BGN, AGXT, RNASE4, ALDH4A1, GADD45B, CREB3L3, ACSM2A
Column: 41525_2023_363_MOESM2_ESM.xlsx-Supplementary_Table_6-Unnamed_4; 41525_2023_363_MOESM2_ESM.xlsx-Supplementary_Table_6-Unnamed_5
Caption: We obtained WGS from **1**  Supplementary Tables

Paper: PMC10354062 (part 1 of 6)
